Paper: PMC8261504 (part 179 of 183)
Source: Rummagene, which extracts columns of genes from supplementary tables. Genes are given as human symbols even where the study used another organism, and not in the table's order.

Column: ADVS-8-2101458-s006.xlsx-S_Table_8_1_TCGA-Unnamed_1210
Caption: Supporting Table 8.1  Click here for additional data file
Genes (15): CCNA1, CCR1, CHRNA10, DBP, DHX30, ERCC4, GTF2E1, HMG20B, IQGAP3, KYAT3, LYZL4, MASP1, ORMDL1, PHYH, STKLD1

Column: ADVS-8-2101458-s006.xlsx-S_Table_8_1_TCGA-Unnamed_1211
Caption: Supporting Table 8.1  Click here for additional data file
Genes (15): ADK, CALR, DDB2, DYNLT1, EFHC2, HNRNPUL1, KIF9, LDB2, MAZ, NFATC2IP, PCP4, POFUT1, SAFB, SASS6, SLC6A20

Column: ADVS-8-2101458-s006.xlsx-S_Table_8_1_TCGA-Unnamed_1212
Caption: Supporting Table 8.1  Click here for additional data file
Genes (13): GSTA2, KEAP1, LSM5, MAP2, PIP5K1C, PRDM2, PRSS50, PSMA3, SH2D1A, SLC25A15, SRGAP2C, SUPT16H, TMEM220

Column: ADVS-8-2101458-s006.xlsx-S_Table_8_1_TCGA-Unnamed_1213
Caption: Supporting Table 8.1  Click here for additional data file
Genes (12): CD22, CMPK1, DEF6, ERBIN, ERGIC2, GJB5, KYNU, PLXNB1, SUPV3L1, TTBK2, XPO4, XPO7

Column: ADVS-8-2101458-s006.xlsx-S_Table_8_1_TCGA-Unnamed_1214
Caption: Supporting Table 8.1  Click here for additional data file
Genes (15): BLM, DLGAP2, DNAI3, ELMO2, GALNT4, LGALS1, NFATC3, NUP62, PFKFB4, PPP1CC, PWP2, STRN, TLE1, TLE4, TRAIP

Column: ADVS-8-2101458-s006.xlsx-S_Table_8_1_TCGA-Unnamed_1215
Caption: Supporting Table 8.1  Click here for additional data file
Genes (14): ARHGEF10, ARHGEF16, BMP2, CLK2, DOK3, EIF3H, GTF2A1, HMGCS1, MAPKAPK3, NDUFS3, PRR15L, SLC17A1, TASOR, UCN2

Column: ADVS-8-2101458-s006.xlsx-S_Table_8_1_TCGA-Unnamed_1216
Caption: Supporting Table 8.1  Click here for additional data file
Genes (15): CD1A, CD63, CDK7, CELSR3, DNAI2, HDAC4, HHAT, HMGB1, KICS2, NDUFA8, NF1, PLG, SFMBT1, SLC1A5, SYN1

Column: ADVS-8-2101458-s006.xlsx-S_Table_8_1_TCGA-Unnamed_1217
Caption: Supporting Table 8.1  Click here for additional data file
Genes (15): ANGEL2, BICC1, C3orf62, CLEC7A, CYP1A1, DCAF7, DNAAF4, DNASE1L3, INTS12, LITAF, MTHFD2, RPL27, SELPLG, UGGT2, WEE1

Column: ADVS-8-2101458-s006.xlsx-S_Table_8_1_TCGA-Unnamed_1218
Caption: Supporting Table 8.1  Click here for additional data file
Genes (13): DENND2B, DPH5, ERBB3, FEZF2, GOT1, GTF2F2, LMO4, NFE2L2, NOB1, PPP6R1, PTRHD1, SELPLG, UBA7

Column: ADVS-8-2101458-s006.xlsx-S_Table_8_1_TCGA-Unnamed_1219
Caption: Supporting Table 8.1  Click here for additional data file
Genes (15): BRD7, CACNB2, CD274, CD80, CLIP1, IFTAP, PDE2A, PROK2, PTPN2, RAP1B, SEMA3G, SLC37A4, STX8, TBL3, ZHX3

Column: ADVS-8-2101458-s006.xlsx-S_Table_8_1_TCGA-Unnamed_1220
Caption: Supporting Table 8.1  Click here for additional data file
Genes (15): CADM1, CAPN3, CD200R1L, CKLF, CREB3, DCP1A, GPATCH2, MUC20, PLEK, PPP2R5A, RAB2A, SGPP1, TAF5, TFDP2, YME1L1

Column: ADVS-8-2101458-s006.xlsx-S_Table_8_1_TCGA-Unnamed_1221
Caption: Supporting Table 8.1  Click here for additional data file
Genes (14): ACSL4, BCL10, CMKLR2, FBXL2, FXN, GDE1, HGD, KIF3B, MCCC2, NRGN, NXPH2, PPP1R2, RGS18, TOMM20

Column: ADVS-8-2101458-s006.xlsx-S_Table_8_1_TCGA-Unnamed_1222
Caption: Supporting Table 8.1  Click here for additional data file
Genes (15): ATF4, BOLA1, CDK5R1, FPR3, LIN7A, LRIG1, MASP1, MPHOSPH8, NBL1, NMB, PCBD2, PSD, RAMP1, SLCO2A1, UBE2E1

Column: ADVS-8-2101458-s006.xlsx-S_Table_8_1_TCGA-Unnamed_1223
Caption: Supporting Table 8.1  Click here for additional data file
Genes (15): ADI1, CSF1R, HADHA, JDP2, NUP210, PEX13, PPID, PRR23A, RYBP, SLC39A14, SMAD4, TACR1, TMEM120A, USP39, ZMYND19

Column: ADVS-8-2101458-s006.xlsx-S_Table_8_1_TCGA-Unnamed_1224
Caption: Supporting Table 8.1  Click here for additional data file
Genes (15): AK2, ANXA11, C6orf89, CDCA7, CTSB, MED24, NELFA, NRF1, POU1F1, RBP2, RPL4, RPS2, SAT1, SH3BGRL3, U2AF1

Column: ADVS-8-2101458-s006.xlsx-S_Table_8_1_TCGA-Unnamed_1225
Caption: Supporting Table 8.1  Click here for additional data file
Genes (14): ACVR2B, APEX1, ATXN3, CLCN5, COG4, DAPP1, GSTT2, IFRD1, MMACHC, NUP42, PROS1, RBP1, SRSF4, USP21

Column: ADVS-8-2101458-s006.xlsx-S_Table_8_1_TCGA-Unnamed_1226
Caption: Supporting Table 8.1  Click here for additional data file
Genes (14): ATP2B1, CDC25B, CDR2, ELANE, IPO11, NFATC2IP, PIGP, RNF130, SENP7, SUV39H2, TIMP1, TM4SF18, TMEM8B, TP53

Column: ADVS-8-2101458-s006.xlsx-S_Table_8_1_TCGA-Unnamed_1227
Caption: Supporting Table 8.1  Click here for additional data file
Genes (14): APBA1, EGF, GASK1B, IFIT2, PCDH1, PDX1, PFDN2, PLSCR1, POLM, SEMA3D, UQCRC1, WWTR1, ZBTB11, ZNF608

Column: ADVS-8-2101458-s006.xlsx-S_Table_8_1_TCGA-Unnamed_1228
Caption: Supporting Table 8.1  Click here for additional data file
Genes (14): ACKR3, ADSL, CAMK4, CDC20, CDC42BPA, CIAPIN1, CSTF3, ERICH6, LYN, MLEC, NUCKS1, PHLDB2, PPIL6, RTL8A

Column: ADVS-8-2101458-s006.xlsx-S_Table_8_1_TCGA-Unnamed_1229
Caption: Supporting Table 8.1  Click here for additional data file
Genes (14): CACYBP, CCDC80, CLCN1, DBF4, DCAF5, DTL, GPR171, LAMC2, MCL1, MYT1L, PSMD9, RNF130, RNGTT, USP1

Column: ADVS-8-2101458-s006.xlsx-S_Table_8_1_TCGA-Unnamed_1230
Caption: Supporting Table 8.1  Click here for additional data file
Genes (14): CCDC191, CDC27, CDKN2C, CENPC, E2F8, ETS1, GYPE, HOXB7, IGSF10, NCAM1, PEX3, QRICH1, TSFM, UCP2

Column: ADVS-8-2101458-s006.xlsx-S_Table_8_1_TCGA-Unnamed_1231
Caption: Supporting Table 8.1  Click here for additional data file
Genes (13): AGMAT, BABAM2, C1QB, C2orf76, C3orf80, CLIC4, CYRIB, GEN1, GOLGB1, KDM5C, PLEKHH1, SMG7, TSR2

Column: ADVS-8-2101458-s006.xlsx-S_Table_8_1_TCGA-Unnamed_1232
Caption: Supporting Table 8.1  Click here for additional data file
Genes (13): BCAT1, BCHE, CEP95, DENND2C, EIF3F, MC1R, NF2, NXT2, PARP9, PLCG1, PPP2R5E, RANBP2, RTN4IP1

Column: ADVS-8-2101458-s006.xlsx-S_Table_8_1_TCGA-Unnamed_1233
Caption: Supporting Table 8.1  Click here for additional data file
Genes (13): ARPC2, ATP5F1A, FKBP3, GFAP, HSPBAP1, NDC1, NIPBL, PDE12, RLN1, SCNM1, SKAP2, SNRPF, STX7

Column: ADVS-8-2101458-s006.xlsx-S_Table_8_1_TCGA-Unnamed_1234
Caption: Supporting Table 8.1  Click here for additional data file
Genes (14): ACTG1, CCAR1, CSNK2A2, FOXN3, HEG1, MAN2A2, MKI67, OAT, PEX5L, POLR2D, TDG, THBD, TOP2B, TYMS

Column: ADVS-8-2101458-s006.xlsx-S_Table_8_1_TCGA-Unnamed_1235
Caption: Supporting Table 8.1  Click here for additional data file
Genes (14): CDK7, DDX10, E2F7, GK, H1-10, LIPH, MAPRE2, MIB1, NANOS1, NEDD8, PIP4K2A, TIMELESS, USP1, VASP

Column: ADVS-8-2101458-s006.xlsx-S_Table_8_1_TCGA-Unnamed_1236
Caption: Supporting Table 8.1  Click here for additional data file
Genes (14): ALG12, BTRC, CNOT7, CYP4F12, KAT2B, MAP4K1, OXCT1, RAC2, SCNN1G, TIMM10, TMCC1, TMEM207, TOGARAM2, WNT2B

Column: ADVS-8-2101458-s006.xlsx-S_Table_8_1_TCGA-Unnamed_1237
Caption: Supporting Table 8.1  Click here for additional data file
Genes (14): ATP13A4, CRLF3, GNAT1, KRTCAP2, MRPL39, MSANTD4, NASP, NUDT7, ORC3, PPY, PRDX3, TBCE, TFDP2, YARS1

Column: ADVS-8-2101458-s006.xlsx-S_Table_8_1_TCGA-Unnamed_1238
Caption: Supporting Table 8.1  Click here for additional data file
Genes (14): AKAP9, DCUN1D1, EWSR1, GNG3, GTF2IRD1, IVD, LIN9, MUC4, ORC1, PAQR9, PDE1B, POU1F1, PTPRU, STAU1

Column: ADVS-8-2101458-s006.xlsx-S_Table_8_1_TCGA-Unnamed_1239
Caption: Supporting Table 8.1  Click here for additional data file
Genes (14): AMMECR1, DAAM2, FBXO6, GALNT12, KLF6, ME3, MED1, MELTF, NEK7, PLSCR4, QKI, SHH, SMS, UBP1

Column: ADVS-8-2101458-s006.xlsx-S_Table_8_1_TCGA-Unnamed_1240
Caption: Supporting Table 8.1  Click here for additional data file
Genes (14): ASPNAT, C11orf58, CD34, DHX15, DUSP6, EID1, EPHB4, LAMP1, MISO1, PFAS, PHLPP1, PPP2R5C, PRDX3, PRLH

Column: ADVS-8-2101458-s006.xlsx-S_Table_8_1_TCGA-Unnamed_1241
Caption: Supporting Table 8.1  Click here for additional data file
Genes (14): ABRAXAS2, ARFGAP1, ETS1, GLE1, HGFAC, JUND, LTAP1, LXN, PHKA2, ROBO1, SMC1A, STRADA, UBAP2L, VSIG10L

Column: ADVS-8-2101458-s006.xlsx-S_Table_8_1_TCGA-Unnamed_1242
Caption: Supporting Table 8.1  Click here for additional data file
Genes (14): CDK2AP1, CDK5R2, DOK7, DPF3, FZD7, HSPA13, IGLL1, LZTS2, NEXMIF, RARRES1, SBNO1, TRDMT1, WBP11, WDR75

Column: ADVS-8-2101458-s006.xlsx-S_Table_8_1_TCGA-Unnamed_1243
Caption: Supporting Table 8.1  Click here for additional data file
Genes (13): ADRA2C, COX5A, DHFR, HBG2, IFT80, KCNA2, ME1, NGDN, NUF2, SCEL, STMN1, TAX1BP1, UBXN7

Column: ADVS-8-2101458-s006.xlsx-S_Table_8_1_TCGA-Unnamed_1244
Caption: Supporting Table 8.1  Click here for additional data file
Genes (14): AKAP17A, ALDH1A1, ARSD, ELK4, F8, FGD6, GPR78, KITLG, NCAPG2, NPEPPS, PUS3, RGN, SPTSSB, TRAPPC6A

Column: ADVS-8-2101458-s006.xlsx-S_Table_8_1_TCGA-Unnamed_1245
Caption: Supporting Table 8.1  Click here for additional data file
Genes (12): ABCC10, ATXN10, GBA3, IL9R, LIAS, MELK, MTF2, PGD, RBM10, RSPH4A, SLC7A14, ZNF322

Column: ADVS-8-2101458-s006.xlsx-S_Table_8_1_TCGA-Unnamed_1246
Caption: Supporting Table 8.1  Click here for additional data file
Genes (13): BTK, CCDC6, CCK, EIF1AY, FIGNL1, N4BP2, NUP214, PADI2, PLD1, PRRX1, TCF12, TULP3, ZNF547

Column: ADVS-8-2101458-s006.xlsx-S_Table_8_1_TCGA-Unnamed_1247
Caption: Supporting Table 8.1  Click here for additional data file
Genes (13): AK2, CAVIN3, CHRNA9, GNA12, HIGD1A, HSD17B11, INPP5D, KIF2C, MCM5, PGLYRP2, RFC4, TNFSF10, YIPF2

Column: ADVS-8-2101458-s006.xlsx-S_Table_8_1_TCGA-Unnamed_1248
Caption: Supporting Table 8.1  Click here for additional data file
Genes (13): ACTL7B, CBX5, COIL, DDX10, EEF1G, GNAQ, HP1BP3, NSUN7, PSMD9, SNAPC5, SSBP1, TBL1XR1, UBE2W

Column: ADVS-8-2101458-s006.xlsx-S_Table_8_1_TCGA-Unnamed_1249
Caption: Supporting Table 8.1  Click here for additional data file
Genes (12): ADAMTSL5, BACH2, C6orf132, CNGA1, FAS, HBD, MCCC1, MMP23B, PRC1, RPL35A, USP1, WDSUB1

Column: ADVS-8-2101458-s006.xlsx-S_Table_8_1_TCGA-Unnamed_1250
Caption: Supporting Table 8.1  Click here for additional data file
Genes (13): ACTR3, CCR1, CHAF1B, CRACD, DIABLO, GABRP, IGF2BP2, MND1, POMP, RPL5, SNX18, TIA1, UXS1

Column: ADVS-8-2101458-s006.xlsx-S_Table_8_1_TCGA-Unnamed_1251
Caption: Supporting Table 8.1  Click here for additional data file
Genes (13): AK2, BCL6, CCSAP, CDK14, CEP112, CHAF1A, CYP7A1, H2AZ2, KLHL23, NEK1, NPFFR2, NXPE3, PSMA3

Column: ADVS-8-2101458-s006.xlsx-S_Table_8_1_TCGA-Unnamed_1252
Caption: Supporting Table 8.1  Click here for additional data file
Genes (13): ACLY, CDC7, FAM76B, MTHFD2, P3H2, PABPN1, PCLO, PMPCA, PPP3R1, PRR13, RCHY1, U2AF1L4, VMO1

Column: ADVS-8-2101458-s006.xlsx-S_Table_8_1_TCGA-Unnamed_1253
Caption: Supporting Table 8.1  Click here for additional data file
Genes (10): ADCY7, ANP32B, KITLG, MB21D2, PPA2, RAF1, RSPRY1, SLC11A1, TGFB1, TSEN15

Column: ADVS-8-2101458-s006.xlsx-S_Table_8_1_TCGA-Unnamed_1254
Caption: Supporting Table 8.1  Click here for additional data file
Genes (11): C4orf17, CEP19, DHFR, DPH6, HIVEP2, MGAT1, MRPL9, NDUFA8, SENP6, SERBP1, SRM

Column: ADVS-8-2101458-s006.xlsx-S_Table_8_1_TCGA-Unnamed_1255
Caption: Supporting Table 8.1  Click here for additional data file
Genes (12): ARPC1A, CENPI, CFAP53, CUX1, CYP2U1, DNMT1, ELOF1, FCGR3B, NR3C1, RUBCN, RUSF1, UBE2C

Column: ADVS-8-2101458-s006.xlsx-S_Table_8_1_TCGA-Unnamed_1256
Caption: Supporting Table 8.1  Click here for additional data file
Genes (11): APOBEC3C, CHRND, CPQ, CYTH2, GAR1, GRPR, GUCY1B1, HPRT1, PCGF3, RNF13, THUMPD3

Column: ADVS-8-2101458-s006.xlsx-S_Table_8_1_TCGA-Unnamed_1257
Caption: Supporting Table 8.1  Click here for additional data file
Genes (12): BTBD1, DUT, FBXL7, GPR171, METAP1, PCDH10, PGC, PLRG1, RAD21, TRMT61B, UPF2, UVSSA

Column: ADVS-8-2101458-s006.xlsx-S_Table_8_1_TCGA-Unnamed_1258
Caption: Supporting Table 8.1  Click here for additional data file
Genes (12): ABCE1, CRYBB2, DPH3, LTBP2, MAPK14, MRPS18B, NPY2R, RAD54L, SMARCC2, TACC3, TBP, TMEM121

Column: ADVS-8-2101458-s006.xlsx-S_Table_8_1_TCGA-Unnamed_1259
Caption: Supporting Table 8.1  Click here for additional data file
Genes (12): ADCK1, CASP9, CIITA, GPSM2, GRK4, KLHL5, MED16, PTH, RPS27A, SFPQ, STOX2, ZMPSTE24

Column: ADVS-8-2101458-s006.xlsx-S_Table_8_1_TCGA-Unnamed_1260
Caption: Supporting Table 8.1  Click here for additional data file
Genes (12): ADCY2, ANKRD37, AP1G2, CMKLR2, GTF3C3, IRAK1, KICS2, PEAK1, RBBP8, RGS12, SALL2, TOR1AIP1

Column: ADVS-8-2101458-s006.xlsx-S_Table_8_1_TCGA-Unnamed_1261
Caption: Supporting Table 8.1  Click here for additional data file
Genes (12): CNOT6L, CXCL10, DEK, F11, PDAP1, POLR2H, ROCK1, SNRPA1, SNRPB2, TCF19, ZBTB49, ZNF474

Column: ADVS-8-2101458-s006.xlsx-S_Table_8_1_TCGA-Unnamed_1262
Caption: Supporting Table 8.1  Click here for additional data file
Genes (11): AURKAIP1, CDK9, DEUP1, FKBP1B, MT2A, PRIM2, RAB3C, RAD21, RAD51C, S100A2, TADA2B

Column: ADVS-8-2101458-s006.xlsx-S_Table_8_1_TCGA-Unnamed_1263
Caption: Supporting Table 8.1  Click here for additional data file
Genes (11): CDC42EP3, GJB3, GTF3C2, IGFBP5, JARID2, PLEKHA2, SORCS2, TARS1, VTCN1, WASHC4, ZFYVE28

Column: ADVS-8-2101458-s006.xlsx-S_Table_8_1_TCGA-Unnamed_1264
Caption: Supporting Table 8.1  Click here for additional data file
Genes (12): C4orf50, CEP19, CHIC2, DRC4, LSM12, POC5, RAD51D, SCN1B, SPIB, TCF3, TRIM14, ZBED11

Column: ADVS-8-2101458-s006.xlsx-S_Table_8_1_TCGA-Unnamed_1265
Caption: Supporting Table 8.1  Click here for additional data file
Genes (12): ALDH1A1, CCN2, CCNA2, CENPH, CHTOP, COL1A2, E2F2, HOXA4, JAKMIP1, NCAPG, PRDX6, SPART

Column: ADVS-8-2101458-s006.xlsx-S_Table_8_1_TCGA-Unnamed_1266
Caption: Supporting Table 8.1  Click here for additional data file
Genes (11): ATP8B4, BAZ1A, BLID, CFAP184, GNAI2, HMGB1, MSH2, RCN2, RSRC2, TARDBP, WDR19

Column: ADVS-8-2101458-s006.xlsx-S_Table_8_1_TCGA-Unnamed_1267
Caption: Supporting Table 8.1  Click here for additional data file
Genes (12): ABCA1, CNOT4, DCAF4L1, DNAL4, FEN1, FJX1, GMPR2, RNF112, TCL1A, TRDMT1, UCHL1, ZNF518B

Column: ADVS-8-2101458-s006.xlsx-S_Table_8_1_TCGA-Unnamed_1268
Caption: Supporting Table 8.1  Click here for additional data file
Genes (12): BUB1, CEMIP2, CEP135, FAM184B, GTPBP2, HOOK1, IFT25, KCMF1, KCNA3, KIAA0513, MYLK, PRKDC

Column: ADVS-8-2101458-s006.xlsx-S_Table_8_1_TCGA-Unnamed_1269
Caption: Supporting Table 8.1  Click here for additional data file
Genes (11): ADGRL3, CCKAR, CHN1, CNTN2, GOSR2, GPSM3, HIRA, NF1, NUP155, PTPN7, SNX13

Column: ADVS-8-2101458-s006.xlsx-S_Table_8_1_TCGA-Unnamed_1270
Caption: Supporting Table 8.1  Click here for additional data file
Genes (12): ADIPOR2, CACNG1, CDC73, DHCR24, GNL3, H2AZ1, OPRPN, PIMREG, PSMC4, SCRIB, SNRPA, UGDH

Column: ADVS-8-2101458-s006.xlsx-S_Table_8_1_TCGA-Unnamed_1271
Caption: Supporting Table 8.1  Click here for additional data file
Genes (12): AKAP12, ARF3, COPA, DEK, GPT2, HIRA, KCTD8, KDM3A, MTHFD2L, PSME1, TM2D2, TNS2

Column: ADVS-8-2101458-s006.xlsx-S_Table_8_1_TCGA-Unnamed_1272
Caption: Supporting Table 8.1  Click here for additional data file
Genes (12): CDIP1, EXOSC10, GP5, NUCKS1, RAB5A, SIX2, SLBP, STBD1, UBA6, YME1L1, ZNF157, ZWINT

Column: ADVS-8-2101458-s006.xlsx-S_Table_8_1_TCGA-Unnamed_1273
Caption: Supporting Table 8.1  Click here for additional data file
Genes (12): ACTR8, CCNG2, CLIC5, E2F7, GABBR1, HECA, KRT2, NUP214, PDAP1, RNF213, RP2, SOWAHB

Column: ADVS-8-2101458-s006.xlsx-S_Table_8_1_TCGA-Unnamed_1274
Caption: Supporting Table 8.1  Click here for additional data file
Genes (11): ARHGAP24, AUNIP, CRACDL, DAO, ELAVL1, HPGDS, PIP4K2B, RAB3D, SNX2, XAF1, ZBTB24

Column: ADVS-8-2101458-s006.xlsx-S_Table_8_1_TCGA-Unnamed_1275
Caption: Supporting Table 8.1  Click here for additional data file
Genes (12): DRD2, ELOC, GSTZ1, HSPA5, MYC, PDCD10, PTPN13, SESN3, TCP1, TOP3B, TSPAN5, ZNF24

Column: ADVS-8-2101458-s006.xlsx-S_Table_8_1_TCGA-Unnamed_1276
Caption: Supporting Table 8.1  Click here for additional data file
Genes (12): ATP6V1B2, CCSER1, CDC20, CUL2, EML2, HMBS, JARID2, NCOR1, SLC39A8, TCP11, TIMM29, UPF3A

Column: ADVS-8-2101458-s006.xlsx-S_Table_8_1_TCGA-Unnamed_1277
Caption: Supporting Table 8.1  Click here for additional data file
Genes (12): ABHD13, CENPO, CFAP299, CXXC4, DAPP1, GNS, KLK8, KPNA1, MGAT4C, PLIN3, POLR1D, SRP72

Column: ADVS-8-2101458-s006.xlsx-S_Table_8_1_TCGA-Unnamed_1278
Caption: Supporting Table 8.1  Click here for additional data file
Genes (12): DAZAP1, FBXO43, FTL, GPRIN2, LEF1, LYAR, NIBAN1, PPIL6, RIMS1, SOD2, TET2, TRH

Column: ADVS-8-2101458-s006.xlsx-S_Table_8_1_TCGA-Unnamed_1279
Caption: Supporting Table 8.1  Click here for additional data file
Genes (9): ARHGEF10, BAZ1B, CCT2, CD37, KDELR1, NPEPPS, RRH, SNCG, UBE2E1

Column: ADVS-8-2101458-s006.xlsx-S_Table_8_1_TCGA-Unnamed_1280
Caption: Supporting Table 8.1  Click here for additional data file
Genes (12): ARSJ, ATP1A2, HAAO, IL27RA, LRIT3, MLN, MTMR4, NFE2, PDSS1, SAFB, SPATA17, TULP3

Column: ADVS-8-2101458-s006.xlsx-S_Table_8_1_TCGA-Unnamed_1281
Caption: Supporting Table 8.1  Click here for additional data file
Genes (12): ADAMTS2, ALPK1, ARL15, CD44, FBXW2, GINS4, IGF1R, LSM1, PDE5A, PGM3, SVOPL, TFE3

Column: ADVS-8-2101458-s006.xlsx-S_Table_8_1_TCGA-Unnamed_1282
Caption: Supporting Table 8.1  Click here for additional data file
Genes (10): AEBP1, CCL2, GPX7, NDNF, NOL12, PYROXD1, RIPK1, SLC15A1, USP53, YWHAH

Column: ADVS-8-2101458-s006.xlsx-S_Table_8_1_TCGA-Unnamed_1283
Caption: Supporting Table 8.1  Click here for additional data file
Genes (12): AIMP1, BBS12, BTBD3, CSRP3, MED13, MIS18A, MMP3, MPHOSPH6, OSBPL3, TBPL1, TFF2, TRPC3

Column: ADVS-8-2101458-s006.xlsx-S_Table_8_1_TCGA-Unnamed_1284
Caption: Supporting Table 8.1  Click here for additional data file
Genes (12): ANKRD9, BAZ1B, CCSAP, CDH16, COQ10A, CORO2A, DTYMK, ERAL1, FARS2, FAT4, FREM3, SLC7A1

Column: ADVS-8-2101458-s006.xlsx-S_Table_8_1_TCGA-Unnamed_1285
Caption: Supporting Table 8.1  Click here for additional data file
Genes (12): ARID4B, C4orf33, CFAP61, DARS1, DNM1L, ENY2, ESR2, MTPAP, PRKCB, RBM6, TAF2, TRIM61

Column: ADVS-8-2101458-s006.xlsx-S_Table_8_1_TCGA-Unnamed_1286
Caption: Supporting Table 8.1  Click here for additional data file
Genes (10): ARC, CD300LF, COL21A1, DDX60L, FUS, KIAA0319L, PKP1, SNAPC5, TNFSF15, TP53BP2

Column: ADVS-8-2101458-s006.xlsx-S_Table_8_1_TCGA-Unnamed_1287
Caption: Supporting Table 8.1  Click here for additional data file
Genes (12): ANAPC4, CCDC110, CCNY, KCNK10, KLHL2, NFE2L2, PINX1, PTPN7, PTPRJ, SERPINI2, SLC6A6, ZNF214

Column: ADVS-8-2101458-s006.xlsx-S_Table_8_1_TCGA-Unnamed_1288
Caption: Supporting Table 8.1  Click here for additional data file
Genes (11): ACVR2A, C15orf61, CNOT9, CPE, DAAM1, DAP, DEAF1, HSDL2, MAX, MDC1, TRIML2

Column: ADVS-8-2101458-s006.xlsx-S_Table_8_1_TCGA-Unnamed_1289
Caption: Supporting Table 8.1  Click here for additional data file
Genes (12): ACADS, BCL2L11, ENTPD2, ME2, MSN, PLEKHG4B, RHBDL2, SPC25, TLL1, TMEM209, TMTC3, TUBGCP4

Column: ADVS-8-2101458-s006.xlsx-S_Table_8_1_TCGA-Unnamed_1290
Caption: Supporting Table 8.1  Click here for additional data file
Genes (11): AGPS, ANKRD33B, INA, MAP4K5, NCAPD2, RAB1B, RBL1, SAP30, SLC46A3, TARBP1, TM9SF4

Column: ADVS-8-2101458-s006.xlsx-S_Table_8_1_TCGA-Unnamed_1291
Caption: Supporting Table 8.1  Click here for additional data file
Genes (11): ARNT2, DPF1, ID4, KHDC4, LYPLA1, MCCC2, NPM1, OTULINL, RBM39, RNPS1, TMEM53

Column: ADVS-8-2101458-s006.xlsx-S_Table_8_1_TCGA-Unnamed_1292
Caption: Supporting Table 8.1  Click here for additional data file
Genes (12): ABCB7, AOC2, CEP44, CLIP1, FBXL7, MTFR1L, PRKDC, RIDA, SART3, SELENOP, UCK2, VAT1

Column: ADVS-8-2101458-s006.xlsx-S_Table_8_1_TCGA-Unnamed_1293
Caption: Supporting Table 8.1  Click here for additional data file
Genes (12): ARHGDIB, EBNA1BP2, KCNJ4, NT5C3B, PDCD4, PML, SLC10A2, SNX18, TLR3, TMEM97, TOMM22, TRIP6

Column: ADVS-8-2101458-s006.xlsx-S_Table_8_1_TCGA-Unnamed_1294
Caption: Supporting Table 8.1  Click here for additional data file
Genes (10): FAT2, KLKB1, MISP, OR2H1, PAK1, PPARGC1B, SAXO6, SIM1, THOC1, XPO5

Column: ADVS-8-2101458-s006.xlsx-S_Table_8_1_TCGA-Unnamed_1295
Caption: Supporting Table 8.1  Click here for additional data file
Genes (10): AK2, ATG5, DUSP12, FAM81B, GPLD1, HHEX, LMNB2, MLH1, ZFP42, ZNF180

Column: ADVS-8-2101458-s006.xlsx-S_Table_8_1_TCGA-Unnamed_1296
Caption: Supporting Table 8.1  Click here for additional data file
Genes (10): A4GNT, BPI, GJA5, IL18RAP, OXA1L, RHOU, SLC7A11, UQCRH, USP14, WDR36

Column: ADVS-8-2101458-s006.xlsx-S_Table_8_1_TCGA-Unnamed_1297
Caption: Supporting Table 8.1  Click here for additional data file
Genes (10): ATP6AP2, COMMD1, CSNK1E, CTBP2, DCAF6, DNASE1L3, DPM1, POLN, PRKCD, TNFAIP8

Column: ADVS-8-2101458-s006.xlsx-S_Table_8_1_TCGA-Unnamed_1298
Caption: Supporting Table 8.1  Click here for additional data file
Genes (10): DDX51, GSPT1, IL3, ITSN1, MAGED2, MED17, MXD4, NDUFB9, UCN, XPO1

Column: ADVS-8-2101458-s006.xlsx-S_Table_8_1_TCGA-Unnamed_1299
Caption: Supporting Table 8.1  Click here for additional data file
Genes (11): CYP2C18, ECI2, FKBP1A, METAP2, MROH9, OS9, PDLIM4, PSAPL1, RAB35, STRN4, TRIM44

Column: ADVS-8-2101458-s006.xlsx-S_Table_8_1_TCGA-Unnamed_1300
Caption: Supporting Table 8.1  Click here for additional data file
Genes (11): BAALC, CASK, DCAF16, DUSP7, FEZ2, HIP1, IL4, PSMA4, TFDP2, TM9SF2, WAS

Column: ADVS-8-2101458-s006.xlsx-S_Table_8_1_TCGA-Unnamed_1301
Caption: Supporting Table 8.1  Click here for additional data file
Genes (11): BTAF1, BUD23, CASP8, DUX1, GMNN, NPNT, PKD2L2, PLEKHG2, TLR1, UCP2, VAMP3

Column: ADVS-8-2101458-s006.xlsx-S_Table_8_1_TCGA-Unnamed_1302
Caption: Supporting Table 8.1  Click here for additional data file
Genes (11): AKR1C3, API5, DCK, MUC1, NLGN3, NUDT6, SAP30, SEMA6A, SMIM14, SRSF2, WNT8A

Column: ADVS-8-2101458-s006.xlsx-S_Table_8_1_TCGA-Unnamed_1303
Caption: Supporting Table 8.1  Click here for additional data file
Genes (11): AGBL2, CCNC, CSK, CTPS1, EID1, FGF5, PCGF5, RBM3, RBM47, SLC4A9, TOP1

Column: ADVS-8-2101458-s006.xlsx-S_Table_8_1_TCGA-Unnamed_1304
Caption: Supporting Table 8.1  Click here for additional data file
Genes (10): APBB2, AQP1, CLTA, DDX11, DPEP1, EP300, MAGEF1, SLC7A5, TMEM161A, WDR49

Column: ADVS-8-2101458-s006.xlsx-S_Table_8_1_TCGA-Unnamed_1305
Caption: Supporting Table 8.1  Click here for additional data file
Genes (11): AHR, BLK, CMBL, EFNA3, EIF4A3, LRRC66, PCDHB15, RBMS3, SCP2, SGPP1, ZNF100

Column: ADVS-8-2101458-s006.xlsx-S_Table_8_1_TCGA-Unnamed_1306
Caption: Supporting Table 8.1  Click here for additional data file
Genes (10): CCNE2, GNPAT, ID3, OR2F1, PHAX, RNF14, SLC6A7, TJP2, UBXN8, USP46

Column: ADVS-8-2101458-s006.xlsx-S_Table_8_1_TCGA-Unnamed_1307
Caption: Supporting Table 8.1  Click here for additional data file
Genes (10): CEBPB, ILF3, LMNB1, MYOZ3, PGK1, PIP4K2A, PRKCA, THY1, TNC, ZNF709

Column: ADVS-8-2101458-s006.xlsx-S_Table_8_1_TCGA-Unnamed_1308
Caption: Supporting Table 8.1  Click here for additional data file
Genes (11): CKS1B, CYP2B6, GBP2, GFI1, GRIA1, HIPK2, KDR, KMT5A, NCAPH, TADA2B, ZNF862

Column: ADVS-8-2101458-s006.xlsx-S_Table_8_1_TCGA-Unnamed_1309
Caption: Supporting Table 8.1  Click here for additional data file
Genes (11): ADRA1B, B3GAT2, CNBP, DIABLO, ERICH5, HOPX, MAPK1, NDC1, PRPS2, RPL21, ZBTB22

Column: ADVS-8-2101458-s006.xlsx-S_Table_8_1_TCGA-Unnamed_1310
Caption: Supporting Table 8.1  Click here for additional data file
Genes (11): CCL13, CENPC, GABRA1, GDE1, GRIN3B, KDM5B, NBN, NKG7, PTMS, TIMELESS, ZNF410

Column: ADVS-8-2101458-s006.xlsx-S_Table_8_1_TCGA-Unnamed_1311
Caption: Supporting Table 8.1  Click here for additional data file
Genes (11): BAG1, CRCP, GIP, METTL21A, MPP1, NCSTN, PHF13, RIOX2, TENM2, TJP3, TMPRSS11B

Column: ADVS-8-2101458-s006.xlsx-S_Table_8_1_TCGA-Unnamed_1312
Caption: Supporting Table 8.1  Click here for additional data file
Genes (9): BMPR1A, EZH2, LUC7L2, MYCL, ODF1, PPA2, RTN3, TBX5, UGT2B7

Column: ADVS-8-2101458-s006.xlsx-S_Table_8_1_TCGA-Unnamed_1313
Caption: Supporting Table 8.1  Click here for additional data file
Genes (11): AASDHPPT, B9D2, BPTF, BTNL3, DEPDC5, IGSF6, KIF2C, MYT1L, SMIM14, SULT1B1, SUMO1

Column: ADVS-8-2101458-s006.xlsx-S_Table_8_1_TCGA-Unnamed_1314
Caption: Supporting Table 8.1  Click here for additional data file
Genes (10): ABI2, AURKB, BTNL9, IFITM2, LMAN2, OSTC, PSME2, SULT1E1, TBPL1, ZNF445

Column: ADVS-8-2101458-s006.xlsx-S_Table_8_1_TCGA-Unnamed_1315
Caption: Supporting Table 8.1  Click here for additional data file
Genes (9): CTSG, CXCL5, GDF10, GLUD1, IGSF9B, IRF2, PLPBP, PRKD2, SSPN

Column: ADVS-8-2101458-s006.xlsx-S_Table_8_1_TCGA-Unnamed_1316
Caption: Supporting Table 8.1  Click here for additional data file
Genes (11): ABHD12B, CXCL3, GSTO1, PDGFB, PRP4K, PYGL, TBCD, TMEM59, UGT3A2, UQCC2, XPO1

Column: ADVS-8-2101458-s006.xlsx-S_Table_8_1_TCGA-Unnamed_1317
Caption: Supporting Table 8.1  Click here for additional data file
Genes (11): C9, CHAF1A, FGL1, MAPK3, MKX, PNPT1, PPEF2, PUM3, SUOX, THOC2, TNFRSF4

Column: ADVS-8-2101458-s006.xlsx-S_Table_8_1_TCGA-Unnamed_1318
Caption: Supporting Table 8.1  Click here for additional data file
Genes (10): DAB2, DNM1L, EFCAB12, GTF2H2, H2AC7, IFRD2, LIN7B, MAPK12, PRKG2, TXNDC17

Column: ADVS-8-2101458-s006.xlsx-S_Table_8_1_TCGA-Unnamed_1319
Caption: Supporting Table 8.1  Click here for additional data file
Genes (10): BPNT1, CDCA7, GNPNAT1, IKBKE, KLRC4, MROH2B, SCD5, SLC2A1, TDG, TNFRSF10B

Column: ADVS-8-2101458-s006.xlsx-S_Table_8_1_TCGA-Unnamed_1320
Caption: Supporting Table 8.1  Click here for additional data file
Genes (10): ANXA2R, EIF4ENIF1, FZR1, GLE1, HPSE, IL36R, NUDT14, NUFIP1, PFDN6, PRDX6

Column: ADVS-8-2101458-s006.xlsx-S_Table_8_1_TCGA-Unnamed_1321
Caption: Supporting Table 8.1  Click here for additional data file
Genes (9): CST7, HBQ1, HNRNPA1, KRT23, MAPK10, MDFI, PPP1CC, RIPK2, UBE2I

Column: ADVS-8-2101458-s006.xlsx-S_Table_8_1_TCGA-Unnamed_1322
Caption: Supporting Table 8.1  Click here for additional data file
Genes (10): C4orf36, CDC25C, CFAP410, IRF4, MYO7A, PBRM1, PDLIM2, POU5F2, ROCK1, VTI1B

Column: ADVS-8-2101458-s006.xlsx-S_Table_8_1_TCGA-Unnamed_1323
Caption: Supporting Table 8.1  Click here for additional data file
Genes (10): ALDH1A2, CCDC78, ECHS1, HSD17B11, JCHAIN, KIAA0825, OPRL1, PFKL, YWHAG, ZBTB2

Column: ADVS-8-2101458-s006.xlsx-S_Table_8_1_TCGA-Unnamed_1324
Caption: Supporting Table 8.1  Click here for additional data file
Genes (10): ADH1A, C6orf62, CAD, DUSP11, PAIP2B, SDF4, SRCAP, STPG2, TSSK1B, ZNF212

Column: ADVS-8-2101458-s006.xlsx-S_Table_8_1_TCGA-Unnamed_1325
Caption: Supporting Table 8.1  Click here for additional data file
Genes (10): ADH4, CACNA1A, CCNH, CPSF1, LOX, MAD2L1, MRPL19, S100PBP, SAA4, UPF2

Column: ADVS-8-2101458-s006.xlsx-S_Table_8_1_TCGA-Unnamed_1326
Caption: Supporting Table 8.1  Click here for additional data file
Genes (9): CENPE, DKK3, DND1, IARS1, INPP4B, LPIN1, NAV3, SRGAP2, ZCCHC8

Column: ADVS-8-2101458-s006.xlsx-S_Table_8_1_TCGA-Unnamed_1327
Caption: Supporting Table 8.1  Click here for additional data file
Genes (9): FCHSD1, FZD7, GUSB, MED12, PHF3, SRSF9, SYNGR2, TAF7, ZGRF1

Column: ADVS-8-2101458-s006.xlsx-S_Table_8_1_TCGA-Unnamed_1328
Caption: Supporting Table 8.1  Click here for additional data file
Genes (10): CDC34, CPT1C, EFTUD2, EIF2B5, HSD17B8, KCNE1, PCDH12, QKI, SLC37A4, TNIP3

Column: ADVS-8-2101458-s006.xlsx-S_Table_8_1_TCGA-Unnamed_1329
Caption: Supporting Table 8.1  Click here for additional data file
Genes (10): FKBP14, ILKAP, NUTF2, PCDH9, PTP4A2, QRFPR, SF3A1, SH3TC2, SNRPC, TMF1

Column: ADVS-8-2101458-s006.xlsx-S_Table_8_1_TCGA-Unnamed_1330
Caption: Supporting Table 8.1  Click here for additional data file
Genes (10): CDC25A, CSF1R, FAM120A, HIC2, IRF8, PRKAR1A, PTBP1, SLC39A3, SMIM43, TPI1

Column: ADVS-8-2101458-s006.xlsx-S_Table_8_1_TCGA-Unnamed_1331
Caption: Supporting Table 8.1  Click here for additional data file
Genes (10): BBS7, CCKBR, MTHFD1, NABP1, SF3A3, SLC25A1, SLC36A3, SUZ12, THRAP3, TMCO6

Column: ADVS-8-2101458-s006.xlsx-S_Table_8_1_TCGA-Unnamed_1332
Caption: Supporting Table 8.1  Click here for additional data file
Genes (10): CAVIN1, CCT3, CRYM, EXT1, GEMIN5, GPD2, NEK7, RRAS2, SET, TBC1D9

Column: ADVS-8-2101458-s006.xlsx-S_Table_8_1_TCGA-Unnamed_1333
Caption: Supporting Table 8.1  Click here for additional data file
Genes (9): ACTMAP, EBF1, ITGAD, NAP1L3, OGG1, PNO1, PRMT9, SMARCC1, TRMT1L

Column: ADVS-8-2101458-s006.xlsx-S_Table_8_1_TCGA-Unnamed_1334
Caption: Supporting Table 8.1  Click here for additional data file
Genes (10): ASH2L, C1QTNF2, FBXW7, FEM1B, FXR1, NUDT3, PPIP5K2, UBE2D3, VWA3A, ZEB2

Column: ADVS-8-2101458-s006.xlsx-S_Table_8_1_TCGA-Unnamed_1335
Caption: Supporting Table 8.1  Click here for additional data file
Genes (10): CDK6, DDX21, GABRB2, GCA, KIF2A, LSM6, NIPBL, RPL21, TIGD4, TRIM7

Column: ADVS-8-2101458-s006.xlsx-S_Table_8_1_TCGA-Unnamed_1336
Caption: Supporting Table 8.1  Click here for additional data file
Genes (9): ANXA13, APEX1, BCL2, BUB3, GNL2, MRPL33, PDGFC, SPATA33, ZWINT

Column: ADVS-8-2101458-s006.xlsx-S_Table_8_1_TCGA-Unnamed_1337
Caption: Supporting Table 8.1  Click here for additional data file
Genes (9): CAD, CD180, CYCS, HAUS1, HMGB2, NOP10, PHACTR1, SCARB1, USP19
